Gene lists read by software from the paper's tables and supplementary files (Rummagene). Names were converted to human gene symbols, whatever the organism studied; row order is not kept.

Genes (13): ABCF1 APAF1 BCL2L11 CMPK1 DKK2 DUSP2 DUSP6 ING4 KEAP1 PCDH20 PDCD4 PTEN RB1
Column: cdr-8-4.nxml-Table_1-Target_or_pathway

Genes (5): FBN2 GC HYCC1 PC QPCT
Column: cdr-8-4.nxml-Table_2-Cancer_type; cdr-8-4.nxml-Table_4-Cancer_type

Genes (14): BCL2 BIRC5 BTG1 DPYD FOXM1 FZD7 HOXA13 PKM PTN RAD18 TGFBR2 TYMS VIM ZBTB7A
Column: cdr-8-4.nxml-Table_4-Target_or_pathway

Paper: PMC11810461
